Source: Rummagene, which extracts columns of genes from supplementary tables. Genes are given as human symbols even where the study used another organism, and not in the table's order.

Genes (870): ISOC2, CAMK2G, IAH1, SH3GL1, DNAJC10, FARSB, PSMC1, SNX6, NUP93, EZHIP, RPL7A, CSTB, VDAC2, CALD1, EFTUD2, GNB1L, GCN1, UBA6, PRDX2, PNN, UPP1, COPA, RIOX2, RNF114, ATP5F1C, IMPDH2, MCM7, LARP1, TMEM33, METAP1D, VRK2, AHCY, KRT18, NES, CTNNA1, TAGLN2, NOLC1, PCBP1, USP5, CD2AP, SRPRA, MIDEAS, ALYREF, GGCT, RPS24, VEZF1, NCAPD2, ATP5F1A, GIGYF2, ACTN1, GPHN, PRMT5, BCLAF1, NUDT11, PXN, LYPLA2, SF3B1, ZC3HAV1L, BANF1, VPS28, SNX1, HSP90AB1, SNRPD2, NUBP2, LAMB3, PARK7, PTRH1, TACC3, ELOB, IDH3B, SMARCC2, UEVLD, ALDH18A1, MAP2K4, SRP68, MYL6, HLA-B, RTRAF, ADRM1, KIF2C, PHLDB1, MLH1, STOML2, RPL28, MRPS2, TUBA3E, HSPD1, CIAPIN1, TRIM47, SLC25A1, SF1, KIF5B, CENATAC, KHSRP, SUGT1, RRP12, SFN, RPL12, CAD, GTF2I, NDUFS3, NUDT16L1, MTPN, LUC7L3, MRPS7, KCTD7, TUBB2A, CHMP1A, PKP2, AURKA, BAG2, HNRNPA3, PCBP2, PARP2, RUVBL2, PSMC6, CYFIP2, YWHAE, MTCH2, HDAC1, RAB10, MSH6, HMMR, KHDRBS1, SUPT16H, KIF23, RPS25, PRPF38B, MYBBP1A, EEF1B2, RBM25, RPS3A, CRKL, FLNC, TIPIN, MCM6, MRPS9, HNRNPH1, RSL1D1, CSE1L, RPL3, RPL9, TNS3, H1-0, SLC7A5, IARS1, OTUB1, EIF2AK2, NAP1L4, HADHB, MRPS33, RECQL, RPL26, NCAPH, SRPRB, CKAP4, ADA, RPL7, LGALS1, DDX52, SCRIB, AMPD2, RPS20, UBE2L3, PSMC4, MRPS6, NDUFA9, IMMT, U2AF2, RPS5, PLS3, POLDIP3, TRA2B, SLC25A13, PCMT1, SNRNP200, SNRPA1, GFPT1, SPTAN1, NOL9, RPL5, UHRF1, SF3B6, CNN2, RPL36, CARS1, LMNB1, CTTN, DCK, OLA1, RPL23A, PNKP, NAP1L1, MAGEA4, NME1, MYD88, WASF2, CHD4, TRIM28, ARL1, HSP90AA1, BCAP31, VDAC3, RPL23, EEF1D, NUP155, GRB2, OSBPL10, CAPZA1, DNAJC2, SF3B3, ARF4, ARL15, TRAP1, NTPCR, STAT1, ADNP, FHL2, RAD50, SRR, SETDB1, BRK1, HSDL2, RAB34, LCMT2, HSD17B10, TRIM25, SRRM2, SRSF10, LANCL2, HSPA9, TM9SF3, MRPS18B, PSIP1, RPS7, CTNND1, VAPA, CYFIP1, BAG3, RFC4, SHC1, HCFC1, EEF1G, NRBP1, TRIP12, PELO, MTHFD1, MTPAP, TARS2, SMARCE1, PDE12, FLCN, FRG1, ESYT1, MATR3, PEF1, ANLN, RPL6, CCT2, ACLY, MAPK14, GCLC, FLNB, PARG, PELP1, RPL29, NSUN5, GMPS, KPNB1, SEPTIN9, PRMT1, ERAL1, HAT1, MRPS22, CHTOP, USP24, RRM2, TMPO, NDUFA13, VAT1, HNRNPR, TMED10, COX17, OPA1, CAPZA2, GINS4, PFDN2, NUMA1, DNAJA2, MCM2, DAP3, TUBB6, DARS1, CBS, MAP2K3, GOLGA4, ZNF207, BCAT1, JUP, MYLK, KIN, RFC1, MAPK8, TRIP13, TUBB4B, GLOD4, PSMD7, SEC23B, DDX1, TUFM, RPS13, TIPRL, PPA1, EPRS1, RPL21, PPP2R1A, PDIA6, DDX47, DTX4, RPL13, ITPA, CHFR, PSME3, ERH, PALLD, TXLNA, PALM2AKAP2, SMC2, GINS3, SEC24B, ATP5PD, CAPZB, PRDX1, RPL35A, RPS17, MRPS27, XPC, RPSA, HNRNPH3, CPOX, SMAP1, CANX, YRDC, RPL11, NECAP1, PRDX4, PRDX5, RAB1A, C8orf33, FAM120A, ZC3HAV1, SIAH1, UBE2L6, MIF, LBH, CCT8, SRSF3, SLC25A6, LRRC59, DHX15, RRM2B, RPS8, DDB1, RANGAP1, PRPF8, IBA57, ACYP2, MVD, TCOF1, RPL19, DAGLB, DUT, H1-2, ANP32B, HPRT1, DPYSL3, MAT2A, EIF2B2, RPL18A, DNMT3A, ACTR1A, H1-1, CHD1L, INPP4A, KDM3B, ZMYM3, H3-7, BAG5, GMDS, ACACA, KTN1, APLF, YWHAG, OCIAD2, DCTN2, TMED2, SRSF1, DNPEP, PTK2, BOLA1, DYNC1I2, KPNA2, XRCC6, RPLP2, VDAC1, FARSA, PSMD1, CBX1, CIAO3, PTBP3, TPX2, SRSF5, CARM1, RPS2, POLB, TGFB1, RBM8A, RPL18, MAGED2, UBA1, NACA, RAB14, UBE2C, FOXK1, RPS6, RPS15, PSME2, XRCC5, BID, NPM1, RRM1, RPN1, H1-10, CDK9, VIM, CDK2, SRSF9, RPS16, RPL34, HADHA, IL18, ATP6V1A, HNRNPL, TCF20, PKM, FAU, RAB18, DKC1, TDP1, YBX1, ACSL3, HACD3, PSMD6, CTCF, PTBP1, DBN1, CCDC9B, SMCHD1, RALY, UBAP2, CACYBP, GART, PHB1, HDAC10, MCM4, KLHDC8B, RNPS1, SMARCA1, XPO1, SRP14, DNAJC7, AHNAK, RPL38, MSH2, EXOSC4, RPS23, RPL37A, LARS1, MRPS28, CKAP5, PARP1, DHX36, TEX10, RNF146, LMNA, TCP1, SEC22B, PRKDC, SYNCRIP, ATP2A2, SERBP1, MRPS5, RPS3, FN3KRP, ARAF, ANXA1, ITGB1, KIF4A, C1orf174, PSMC2, SEC61B, DDX5, NCBP1, YWHAQ, BUB3, ELOC, RPS18, NCKAP1, HNRNPA0, CCNB1, HSPB1, KIF20A, ATP5F1B, GLRX, DNAJC9, LAS1L, MRPS16, SLC2A1, CHAMP1, NFU1, RPS9, MACROH2A2, SSR1, MRPS11, RAN, KIF22, RPS19, TIMELESS, AIP, DYNC1H1, RPL24, CYB5R3, NIN, DECR2, THRAP3, MCMBP, GSR, SNX8, MOCS2, CNOT12, ATOX1, DHX30, EIF4EBP1, ATXN2L, HNRNPD, H2AX, CCDC6, ELAVL1, DDOST, IPO7, CAPNS1, FLNA, PSMD11, STAT3, UQCRC2, SSR4, GSDMD, GPD2, APOBEC3C, SNW1, CTPS1, TK1, TRMT1L, PDCD6, TUBB, MAT2B, PTCD3, CYC1, DCD, KIFC1, MRPS34, MT-CO2, LPP, STAU1, NFKB2, NUCLEOLIN, LUZP1, ABI1, ZFR, ILF3, GANAB, RPL30, SMARCA5, LUC7L2, PSMC5, EEF2, PIP5K1A, THUMPD3, ERO1A, MPG, ZW10, VCP, PLAA, TRIP6, FXR1, PLIN3, CDC20, PUM1, PTPN11, PABPC4, HSPH1, RPS14, RFC5, RTCA, HEXIM1, NCAPG, ABHD14B, HNRNPF, RNF25, RPL31, ZC3HC1, EIF4A3, RPP30, EYA4, FBXO22, SEPTIN7, RFC3, RRBP1, MRPS15, PLPBP, RPL26L1, YBX3, RPLP1, PITPNB, RTCB, XRN2, DSTN, PHGDH, TRIM22, EXOSC9, CSNK2A2, CYRIB, PAICS, ATP5PO, ZNF384, PRDX3, GRWD1, HNRNPC, PFAS, IPO5, MRPS35, PARS2, ACTL6A, ACIN1, B2M, RAB5C, RPS28, SLC25A5, YWHAZ, PSMD13, SERPINH1, SMYD5, DHX9, ATAD3A, RBP1, RNMT, ATP5PB, NEDD1, PDCD6IP, DENR, RPS27L, TSG101, PBK, EIF5A, CCT4, PTPN23, TUBB3, SLC3A2, RPN2, TRMT61B, FHOD1, MAP4, RPL27A, DEK, UBE2A, COASY, MCM5, LRRC40, ERC1, TRMT112, PFKP, SKP1, CLTC, OSBPL9, RPL27, SDHA, BAIAP2L1, MTAP, NUDC, DDX17, RSF1, FBXL18, DNAJA1, OGFR, CCT6A, PAXX, TRNT1, AGPS, UQCRC1, SAP18, MACROH2A1, IQGAP1, CNN3, PFN2, RBBP4, CSRP2, SEC23A, G6PD, MRPS31, HNRNPA2B1, RAB7A, PRDX6, RPL10A, HNRNPM, RWDD2B, XRCC1, TBCB, PGRMC1, RANBP2, RTF2, MYH9, MTHFD1L, APTX, SLTM, PGAM5, ISOC1, HSPA8, ABCF1, PCLAF, CPPED1, XPO5, IFI16, GNA13, LRRC42, EXOSC2, RAD23B, RPS11, STT3B, HUWE1, SSRP1, FASN, UBLCP1, RPL8, LIG3, MCM3, SRM, PPME1, ACP1, CSK, CCT5, FSCN1, HDAC2, ILF2, PDLIM4, COX4I1, GEMIN5, POGZ, CBX3, CFL1, FADS2, PSME1, LIMA1, ATP5PF, RPL14, CORO1C, ALDH7A1, STRAP, RELA, PPP2R2A, TIGAR, PTPN1, YTHDF1, WDR45B, LMNB2, DPYSL2, PPIL2, VPS37B, RUVBL1, ANXA11, SRP72, CENPM, SEC24C, APOBEC3B, ZNF185, GCLM, HSPA5, DNMT3B, SF3B2, GAPDH, IPO9, PRPF19, BSG, YWHAB, RPS15A, HNRNPK, WDR18, PHB2, MVP, CCT3, GNAS, SRBD1, LSM12, PDIA3, CHORDC1, PSMD2, LANCL1, HNRNPH2, RPL4, FTO, CTSD, SMC4, TSN, LUC7L, TSPYL5, TXN, MRPS26, HMG20A, PUS1, HDGFL2, EFHD2, MRPS14, HNRNPU, MRPS23, RPS12, RTN4, RCC2, MTA2, SLC25A3, RBM39, UBXN1, HDGF, DHRS2, RPL15, UQCR10, H4C1, KDM1A, CTSB, NRDC, NDUFS1, DNAAF5, NDUFS2, ADAR, ALDH1B1, TIMM50, DBNL, TUBA1A, PLEC, PSMD3, RBMX, EEF1A2, SMARCC1, CCT7, PPP1CB, PTGES3, KIF2A, PSMC3, RPS21, SDHB, RPL32, HDAC6, PPIA, CAPN1, BRAT1, NASP, TRIM5, CMSS1, NOSIP, RPL35, MRE11, RARS1
Column: 41467_2022_31820_MOESM4_ESM.xlsx-Fig_2a-Gene_names; 41467_2022_31820_MOESM4_ESM.xlsx-Fig_2b-Gene_names; 41467_2022_31820_MOESM4_ESM.xlsx-Fig_2c-Gene_names; 41467_2022_31820_MOESM4_ESM.xlsx-Fig_2d-Gene_names

Genes (5): CHD1L, LIG3, PARP1, XPC, PARP2
Column: 41467_2022_31820_MOESM4_ESM.xlsx-Fig_2e-Unnamed_0

Genes (395): NAP1L1, RPS19, RPS3, LMNB2, RAB14, DHRS2, CYC1, HNRNPM, RAP1B, DSC1, ANLN, TUFM, HSPE1, VRK2, RAB1A, CYB5R3, RPLP2, H3-7, ARF4, ATP5F1C, MATR3, PLIN3, RPN2, UBA6, SNRPA1, CD9, PFN2, RUVBL2, PSMC5, PSME1, RBP1, HAT1, SFN, RPS20, EIF2AK2, MYD88, LRRC59, RUVBL1, TXN, TUBB2B, POR, LIG3, AMPD2, RAB10, RELA, TCP1, TIGAR, SMC2, VDAC2, RPL13, HADHA, HSPA8, FADS2, HSD17B10, SPCS2, DDOST, TRIM25, PARP2, MCM5, CTTN, YBX1, PCBP2, EEF1G, HSP90AB1, HLA-B, IL18, MAT2A, NUCLEOLIN, HSP90B1, OGFR, PFAS, SLC7A5, ITGB1, CAD, ADAR, MOCS2, APMAP, NUP155, MVP, HNRNPC, SRP14, HSPD1, PSMC3, CNN3, VCP, PLPBP, PFKP, RAN, HNRNPK, CHMP1A, KIF2C, PSMC4, ATP5F1A, CCT4, SMC4, RPS14, RPS9, CCT7, ESYT1, MCM3, KPNA2, ENO1, CTPS1, PPME1, CIAPIN1, PGRMC1, PHGDH, HNRNPR, CCT2, FARSA, HDGF, MTPN, H2AC21, RPL23, TFRC, ADA, SUGT1, VPS28, DPYSL2, CPPED1, PRDX6, EEF1A2, PPP2R2A, RNPS1, RAB18, LMNB1, XPO1, FARSB, CAPZA1, CCT5, FASN, DSP, RPS8, PTMA, SDHB, CBX3, RPS18, ATOX1, FABP5, PHB2, ARL1, EEF1B2, DAD1, MRPS22, UQCRC1, GNG5, HDAC6, PRPF19, STAT1, HSPA9, BAG3, TMED10, SRP72, B2M, ATP2A2, ATP1B3, JUP, PDIA6, PAICS, CSE1L, COX17, CARS1, MTHFD1, KRT6B, CHD1L, ATP5PO, TSPYL5, EEF2, FAM120A, TCOF1, UBE2L6, CFL1, RBM39, PPIA, LANCL2, CTSD, TPD52, PTBP1, LRPPRC, RTN4, FBXO22, LMNA, NOLC1, RPS13, U2AF2, LBR, PRDX1, HEXIM1, RAB1B, BCAP31, OSBPL10, ATL3, CCAR2, RPL30, FLNA, TECR, ALDH18A1, EIF4A3, TUBA3E, SDHA, NUDC, USP5, CLTC, DSG1, TAGLN2, RAB2A, HSPH1, OPA1, PCBP1, CNN2, PEF1, CCT3, AIP, VIM, VAPA, HNRNPL, SLC25A3, CAPZB, ILF2, PHB1, SEC61B, PELO, NPM1, MYH9, MSH2, HDAC10, GMPS, GLOD4, RCC2, SRSF3, SEC24C, MAGEA4, PPP2R1A, SMAP1, TNPO1, RECQL, FDFT1, PRMT1, FXR1, PLEC, DSTN, EEF1D, DARS1, M6PR, HNRNPF, MTPAP, SERPINH1, H1-2, CDC42, VDAC1, HM13, CTNNA1, RDH11, RAB7A, PCMT1, STRAP, TK1, TRAP1, FN3KRP, KPNB1, UPP1, TIMM50, DDX5, CCT8, LAMP1, LSS, NUP93, VAT1, SLC2A1, HNRNPA2B1, SAR1A, DNAJC10, STT3A, VAPB, DDX47, BCAT1, GANAB, SLC25A5, STOML2, DUT, NFKB2, IQGAP1, CCT6A, CYB5A, RPS2, PRKDC, HNRNPU, BAG2, SETDB1, SNRPD2, RTRAF, HNRNPA0, PTGES3, TUBB, TMED2, ITGA3, SRPRB, ACADVL, NUDT16L1, PSMC2, SEC22B, SERBP1, HSPB1, UQCRC2, THRAP3, MIF, RANGAP1, CKAP4, SUPT16H, YWHAZ, PRDX3, PSME3, PALLD, HACD3, RPN1, TRIM5, ZC3HAV1L, STT3B, PBK, ANP32B, EFHD2, ATP5F1B, ATP5PD, MAP4, KHDRBS1, GFPT1, ATP1A1, DYNC1I2, AHNAK, GPD2, EZHIP, CANX, MTHFD1L, CSRP2, DDX17, TUBB6, ATP5MG, PCYOX1, GART, SKP1, AGPS, STAT3, HSP90AA1, ACLY, GCN1, NAP1L4, ANP32A, MSH6, ATP5F1D, HSPA5, HNRNPH1, RALY, HPRT1, TUBA1B, CRKL, DNAJA1, SCAMP3, ATP5PB, IPO5, CSTB, BSG, LGALS1, PKM, KRT18, MACROH2A1, DCD, HNRNPA3, IPO7, TUBB3, PSME2, ATP5PF, G6PD, HNRNPD, HADHB, PARK7, ANXA1, DHX15, SCRIB, MYL6, PRDX2, SSR4, PARP1, MAGED2, TRA2B, DCTN2, BZW1, SHC1, KHSRP, GRB2, H4C1, GAPDH, TUBB4B, DYNC1H1, SLC3A2, IMPDH2
Column: 41467_2022_31820_MOESM4_ESM.xlsx-Fig_7a-Gene_names; 41467_2022_31820_MOESM4_ESM.xlsx-Fig_7b-Gene_names

Paper: PMC9376112 (part 2 of 2)
